Paper: PMC7005626
Gene lists read by software from the paper's tables and supplementary files (Rummagene). Names were converted to human gene symbols, whatever the organism studied; row order is not kept.

Column: MGG3-8-e1098-s001.docx-0-Gene_name; MGG3-8-e1098.nxml--gene; MGG3-8-e1098.nxml--Unnamed_0
Caption: frequency in 8,624 normal Asian individuals was obtained from the Pubvar database (https://www.pubvar.com/) (Table **S1**)  Click here for additional data file
Genes (6): CASZ1, EXOC4, SPRED1, SORCS3, DENND5B, ACOT12
